Paper: PMC13610982
Gene lists read by software from the paper's tables and supplementary files (Rummagene). Names were converted to human gene symbols, whatever the organism studied; row order is not kept.

Column: v1.xml-Table_4-Gene
Genes (5): ACE, BDKRB2, MME, PTGER3, SLCO1B1
